Paper: PMC11271386 (part 2 of 2)
Gene lists read by software from the paper's tables and supplementary files (Rummagene). Names were converted to human gene symbols, whatever the organism studied; row order is not kept.

Column: 216_2024_5362_MOESM5_ESM.xlsx-Sheet1-Unnamed_1
Genes (1153): AAAS AAMP AAR2 AARS2 AARSD1 ABCE1 ABCF1 ABCF2 ABI1 ABRAXAS2 ABTB1 ACADM ACAT1 ACAT2 ACLY ACO2 ACOT2 ACOT7 ACR ACSL3 ACTA1 ACTB ACTBL2 ACTL6A ACTN4 ACTR2 ACTR3 ADSL ADSS2 AGK AGPAT1 AGPS AHCY AHNAK AHSA1 AIFM1 AK1 AK2 AK6 AKR7A2 ALB ALDH18A1 ALDH1B1 ALDH2 ALDH5A1 ALDH7A1 ALYREF AMOT ANXA2 ANXA5 ANXA6 AP2B1 AP2M1 AP2S1 APEH APEX1 APOOL APRT ARCN1 ARF5 ARFGEF3 ARL8A ARPC1A ARPC1B ARPC2 ARPC3 ARPC4 ASNS ASRGL1 ATAD3A ATG3 ATIC ATL3 ATP1A1 ATP1B3 ATP2A2 ATP5F1A ATP5F1B ATP5F1C ATP5F1D ATP5F1E ATP5IF1 ATP5MC1 ATP6V0A1 ATP6V0D1 ATP6V1A ATP6V1B2 ATXN2L BAG2 BAG3 BCAP31 BCKDK BCLAF1 BLVRA BOLA2 BSG BUB1B BUB3 BYSL BZW2 C11orf98 C19orf47 C19orf53 C1QBP C8orf82 CACYBP CAD CALM1 CALR CALU CAND1 CANX CAP1 CAPN1 CAPRIN1 CAPZA1 CARM1 CASKIN2 CASP14 CAT CBR1 CBX3 CCAR1 CCAR2 CCDC124 CCDC47 CCDC59 CCS CCT2 CCT3 CCT4 CCT5 CCT6A CCT7 CCT8 CD2BP2 CDC37 CDC42EP1 CDC5L CDIPT CDK1 CDK4 CDK5 CDK6 CDKN2A CDS2 CFL1 CFL2 CHCHD3 CHMP2B CHMP4B CHORDC1 CHTOP CIAO2B CIAPIN1 CIRBP CKAP4 CKAP5 CKB CKMT1A CLNS1A CLPX CLTC CMBL CNN3 CNP COL1A2 COMT COPA COPB2 COPE COPRS COPS3 COPS4 COPS5 COPS6 COPZ1 CORO1C COX4I1 COXFA4 CPNE1 CPNE3 CPOX CPSF6 CPSF7 CPVL CRK CRTAP CS CSDE1 CSE1L CSNK2A1 CSNK2A2 CSRP2 CSTF2 CTH CTNNB1 CTPS1 CTSA CTTN CYC1 CYCS CYFIP1 CYTH3 DARS1 DARS2 DBN1 DBNL DCAF6 DCPS DCTN2 DCTPP1 DCXR DDB1 DDOST DDX1 DDX17 DDX39A DDX39B DDX3X DDX46 DDX47 DDX5 DDX6 DENR DFFA DGUOK DHCR7 DHFR DHX16 DHX9 DIABLO DIS3 DLD DNAJA1 DNAJA2 DNAJA3 DNAJB1 DNAJB11 DNAJB4 DNAJB6 DNAJC10 DNAJC7 DNAJC8 DNM2 DOCK7 DPM1 DPY19L1 DPYSL2 DPYSL5 DRG1 DSG1 DSG2 DSP DSTN DTYMK DUSP3 DUT ECHS1 EDF1 EEF1A1 EEF1B2 EEF1D EEF1G EEF2 EFHD2 EFTUD2 EIF1AD EIF1AY EIF2S1 EIF2S3 EIF3A EIF3B EIF3CL EIF3D EIF3E EIF3F EIF3G EIF3I EIF3L EIF4A1 EIF4A3 EIF4B EIF4E EIF4G1 EIF4H EIF5A EIF6 ELAC2 ELP2 EMC10 EMD ENO1 ENSA EPB41L2 EPB41L3 EPRS1 ERGIC3 ERH ERP44 ETFA ETFB EWSR1 EXOSC10 EXOSC2 EXOSC4 EXOSC6 EXOSC7 EXOSC9 EZR FAF1 FAF2 FAM133B FAM32A FAM50A FARSA FARSB FASN FAU FBL FBXO17 FCER2 FDPS FDXR FEN1 FERMT2 FGF2 FH FHL1 FKBP10 FKBP4 FLG2 FLNA FLNB FLNC FLOT1 FOXK1 FRG1 FSCN1 FUBP3 FUS G3BP2 G6PD GALK1 GANAB GAPDH GARS1 GART GCDH GFM1 GFPT1 GGCT GIGYF2 GINS3 GLB1 GLO1 GLOD4 GLUD1 GLUL GMDS GMPPB GMPS GNAI2 GNAI3 GNAS GNB1 GNB1L GNL2 GNPDA1 GOLIM4 GOT2 GPI GPR180 GPS1 GRPEL1 GSDMA GSN GSR GSTM3 GSTO1 GSTP1 GTF2F1 GTF3C4 GTPBP1 GUF1 H1-0 H1-10 H1-2 H1-4 H2AC4 H2BC12 H3C1 HACD2 HACD3 HACL1 HADH HADHA HADHB HAGH HAX1 HBS1L HDDC2 HDHD2 HDHD5 HDLBP HGH1 HK1 HK2 HLA-C HM13 HMGA1 HMGN4 HNRNPA0 HNRNPA1 HNRNPA2B1 HNRNPA3 HNRNPAB HNRNPC HNRNPDL HNRNPF HNRNPH1 HNRNPH2 HNRNPH3 HNRNPK HNRNPL HNRNPM HNRNPR HNRNPU HNRNPUL2 HPRT1 HRNR HSD17B10 HSD17B12 HSD17B4 HSDL2 HSP90AA1 HSP90AB1 HSP90B1 HSPA14 HSPA1A HSPA2 HSPA4 HSPA4L HSPA5 HSPA6 HSPA8 HSPA9 HSPB1 HSPD1 HSPE1 HSPH1 HYPK IARS2 IDH2 IDH3A IDH3B IDH3G IDI1 IGBP1 IGF2BP1 ILF2 ILF3 ILKAP IMMT IMPDH1 IMPDH2 IPO9 IQGAP1 IRS4 ISCU IVNS1ABP JPT2 JUP KARS1 KCTD12 KCTD17 KCTD2 KCTD5 KHDRBS1 KHSRP KIF11 KIF19 KIF5B KPNA1 KPNA2 KPNB1 LAMTOR1 LAP3 LARS1 LARS2 LBR LDHA LDHB LGALS3 LIMA1 LMNA LMNB1 LMNB2 LOC102724023 LRRC40 LSM14A LSM2 LSM3 LSM8 LTV1 LUC7L2 LYN MACROH2A1 MAGED1 MAGED2 MAIP1 MAP2K2 MAP3K7 MAP4 MAP7D3 MAPK1 MAPK13 MAPK3 MARCKSL1 MASTL MAT2A MAT2B MATR3 MCCC2 MCM2 MCM3 MCM4 MCM5 MCM6 MCM7 MCTS1 MDH1 MDH2 METTL15 MFAP1 MICOS13 MIEF1 MIF MLF1 MLF2 MLST8 MOB2 MORF4L1 MORF4L2 MPG MPST MRI1 MRM3 MRPL14 MRPL16 MRPL19 MRPL23 MRPL34 MRPL41 MRPL45 MRPL47 MRPL48 MRPL55 MRPS11 MRPS12 MRPS15 MRPS34 MRPS9 MSH2 MSH6 MT-CO2 MTAP MTCH1 MTFP1 MTHFD1 MTHFD1L MTPN MYG1 MYH10 MYH9 MYL12B MYL4 MYL6 MYO1C MYO1D NAA10 NAA15 NACA NADK2 NAMPT NAP1L4 NARS1 NASP NAT14 NAXE NCAPH2 NCLN NDRG1 NDUFA13 NDUFA2 NDUFC2-KCTD14 NDUFS1 NDUFS2 NDUFS3 NDUFS8 NDUFV1 NEFL NEFM NELFE NEU1 NFS1 NFU1 NHLRC2 NIPSNAP1 NIPSNAP2 NLE1 NME1 NME3 NOLC1 NONO NOP14 NOP16 NOP53 NPEPPS NPM1 NRDC NSDHL NSUN2 NT5DC1 NTPCR NUBP2 NUCLEOLIN NUDC NUDCD1 NUDT21 NUDT5 NUMA1 NUP107 NUP153 NUP85 NUP93 NUTF2 NXF1 OAT ODR4 OGFR OPA1 OSGEP OTUB1 P4HB PA2G4 PAAF1 PABPC1 PABPN1 PACSIN2 PAFAH1B3 PAICS PARK7 PARP1 PAWR PBK PCBD1 PCBP1 PCBP2 PCK2 PCMT1 PCNA PDCD6IP PDE12 PDE6D PDHA1 PDHB PDIA3 PDIA4 PDIA6 PDP2 PEBP1 PFAS PFDN1 PFDN2 PFKM PFN2 PGAM1 PGAM5 PGK1 PGM3 PGRMC1 PHB1 PHB2 PHF3 PHF5A PHGDH PHPT1 PIGK PIN1 PIN4 PIP4K2C PIP5K1C PISD PITHD1 PKM PLEC PLPBP PLS3 PMM2 PNP POLD2 POLDIP2 POLDIP3 POLR1C POLR2B POLR2C POLR2E POLR2H POU3F1 PPA1 PPAT PPIA PPIB PPIL1 PPM1A PPM1B PPM1F PPM1G PPP1CA PPP1R12A PPP2CA PPP2R1A PPP2R2A PPP5C PRDX1 PRDX2 PRDX3 PRDX4 PRDX5 PRDX6 PRKACA PRKAR2A PRKCSH PRKDC PRKRA PRMT1 PRMT5 PRPF19 PRPF31 PRPF8 PRPS2 PRPSAP2 PRRC2C PSMA1 PSMA2 PSMA3 PSMA4 PSMA5 PSMA6 PSMA7 PSMB1 PSMB2 PSMB4 PSMB5 PSMB6 PSMB7 PSMC1 PSMC3 PSMD1 PSMD3 PSMD4 PSMD7 PSME1 PSME3 PSMG1 PSMG2 PTDSS2 PTPN1 PTPN11 PTPN2 PTS PUF60 PYCR1 PYGL QARS1 QTRT2 RAB10 RAB11A RAB14 RAB18 RAB1A RAB1B RAB2A RAB34 RAB35 RAB3D RAB5B RAB5C RAB6A RAB7A RAB8A RAB9A RABL3 RACK1 RAD51 RADX RAE1 RALB RALY RAN RANBP1 RANBP2 RANBP3 RANGAP1 RANGRF RBBP4 RBM10 RBM14 RBM25 RBM3 RBM8A RBMX RCC1 RCC1L RCC2 RCCD1 RCN1 RCN2 RFC5 RFT1 RHEB RHOA RHOG RIOK1 RNASEH2C RNF114 RNF138 RNF220 RNF5 RNH1 RPA1 RPIA RPL10 RPL11 RPL12 RPL13 RPL15 RPL17 RPL18 RPL18A RPL19 RPL21 RPL22 RPL22L1 RPL23A RPL24 RPL26 RPL27A RPL28 RPL29 RPL3 RPL30 RPL31 RPL34 RPL35 RPL35A RPL36 RPL36A RPL37 RPL4 RPL5 RPL6 RPL7 RPL8 RPL9 RPLP2 RPN1 RPN2 RPP30 RPS10 RPS11 RPS12 RPS13 RPS14 RPS15A RPS16 RPS18 RPS19 RPS20 RPS21 RPS23 RPS24 RPS25 RPS26 RPS27 RPS28 RPS3 RPS3A RPS4X RPS5 RPS6 RPS7 RPS8 RPS9 RPSA RRAGB RRAS2 RRM1 RRM2 RTCB RUVBL1 RUVBL2 SAFB SAMM50 SAP18 SARS1 SARS2 SCAMP2 SCAMP3 SCAMP4 SCD5 SCO2 SCRIB SCRN1 SCYL2 SDHA SDHB SDR39U1 SEC11A SEC22B SEC61A1 SEH1L SEMG1 SEPTIN2 SEPTIN7 SEPTIN9 SERBP1 SERF2 SERPINA12 SERPINB6 SERPINH1 SESN2 SETSIP SF3A3 SF3B3 SF3B6 SFPQ SFXN1 SFXN4 SH3BGRL3 SH3GL1 SHMT1 SHMT2 SKIC8 SKP1 SLC16A1 SLC1A5 SLC25A11 SLC25A13 SLC25A2 SLC25A20 SLC25A3 SLC25A5 SLC30A9 SLC3A2 SLC7A5 SMARCA5 SMC1A SMC3 SMU1 SNAP23 SND1 SNRNP200 SNRNP27 SNRNP70 SNRPA SNRPB SNRPD1 SNRPD2 SNRPD3 SNRPF SNX2 SNX27 SOD2 SORD SPCS2 SPCS3 SPIN1 SPINDOC SPTAN1 SPTBN1 SPTLC1 SRGAP2 SRM SRP14 SRPRA SRPRB SRRM2 SRRT SRSF1 SRSF3 SRSF6 SRSF7 SRSF9 SSBP1 SSR3 SSR4 SSRP1 ST13 STIP1 STK26 STK38 STK38L STMN1 STOML2 STRAP STT3A STUB1 SUB1 SUGT1 SUMF2 SUMO3 SUN2 SUPT16H SURF4 TAB1 TAF15 TAGLN2 TALDO1 TARDBP TARS1 TARS2 TBC1D15 TBCA TBCB TBCC TBCE TCEAL4 TCERG1 TCP1 TES TEX15 TFB1M TFRC TGM1 TGM3 THEM6 THOC3 THRAP3 TIA1 TIGAR TIMM23 TIMM29 TIMM44 TIMM50 TIPRL TKT TLE1 TMED1 TMED10 TMEM109 TMEM11 TMEM263 TMEM33 TMEM70 TMOD3 TMPO TMX1 TOE1 TOLLIP TOM1 TOMM22 TOMM40 TOP2A TPI1 TPM3 TPM4 TPP1 TPT1 TRA2A TRAFD1 TRAP1 TRAPPC3 TRIM21 TRIM28 TRMT10C TRMT112 TSFM TSN TSNAX TSR2 TTC4 TTC5 TTLL12 TUBA1B TUBB TUBB2B TUBB4B TUBB6 TUBB8 TUFM TXN TXNDC12 TXNDC5 TXNL1 TXNRD1 UBA1 UBAP2L UBB UBE2E1 UBE2M UBE2S UBXN1 UCHL1 UCK2 UMPS UPF1 UQCRC1 UQCRC2 UQCRFS1 UQCRQ USP15 VAPA VAPB VASP VBP1 VCL VCP VDAC1 VDAC2 VDAC3 VIM VPS26A VPS29 VPS35 WDR1 WDR12 WDR13 WDR77 WIPI2 XPO1 XRCC5 XRCC6 XRN2 YARS1 YES1 YIPF5 YWHAB YWHAE YWHAG YWHAH YWHAQ YWHAZ YY2 ZC3H11A ZC3H14 ZC3H15 ZC3HAV1 ZC3HAV1L ZNF638 ZPR1 ZRANB2

Column: 216_2024_5362_MOESM6_ESM.xlsx-DNAJB8_H31Q_Heat_Shock-Unnamed_1
Genes (987): AAAS AAR2 AASDHPPT AASS ABCB10 ABCB7 ABCD3 ABCE1 ABCF1 ABCF2 ABCF3 ABRAXAS2 ACBD3 ACLY ACOT7 ACOT8 ACOT9 ACTA2 ACTB ACTBL2 ACTR2 ADAR ADD1 ADNP ADSL AHCY AHSA1 AIFM1 AK6 AKAP8L ALDH18A1 ALDH1B1 ALG5 ALKBH1 AMFR ANAPC10 ANAPC7 ANXA2 ANXA5 ANXA6 AP1G1 AP1M1 AP2A2 AP2M1 AP2S1 AP3B1 APBB1 APOOL ARAF ARCN1 ARF3 ARF5 ARFGAP2 ARFGAP3 ARHGDIA ARL1 ARL2 ARL6IP5 ARMC6 ARPC3 ASNS ASNSD1 ATG101 ATP1A1 ATP2A2 ATP2B1 ATP5F1A ATP5F1B ATP5F1C ATP5IF1 ATP6V1A ATP6V1B2 ATP6V1C1 ATP6V1H ATPAF2 ATXN10 ATXN2 ATXN2L AUP1 AVL9 BAG2 BCAS3 BCKDHA BMP2K BOLA2 BOP1 BRCC3 BUB1 BUB3 BYSL C1QBP C2CD5 C5orf34 CAD CAND1 CANX CAPN1 CAPZA1 CAPZA2 CARM1 CAT CCAR2 CCDC6 CCT2 CCT3 CCT4 CCT5 CCT6A CCT7 CCT8 CDADC1 CDC123 CDC20 CDC27 CDC37 CDC42EP1 CDC45 CDC73 CDIPT CDK1 CDK2 CDK5 CEP76 CEPT1 CFL1 CHMP2B CHORDC1 CKAP5 CLINT1 CLPTM1 CLPX CNN3 CNOT3 CNOT6 CNOT8 COG1 COPA COPB1 COPB2 COPE COPG1 COPG2 COPZ1 COQ8A COTL1 COX4I1 COXFA4 CPNE1 CPSF3 CPSF6 CPSF7 CPT1A CPVL CRNKL1 CSDE1 CSE1L CSK CSNK1A1 CSNK1E CSNK2A1 CSNK2A2 CSTF2T CTBP2 CTNND1 CTPS1 CTTN CUL1 CUL2 CUL4B CYBC1 CYFIP1 CYP20A1 CYP51A1 DARS1 DARS2 DCAF10 DCAF13 DCP1A DCTN1 DCTN4 DDB1 DDOST DDX1 DDX17 DDX19A DDX20 DDX21 DDX39A DDX3X DDX42 DDX47 DDX5 DDX54 DDX56 DDX6 DENND6A DERL1 DERL2 DHCR7 DHFR DHX30 DHX36 DHX9 DIAPH1 DIMT1 DIS3 DLD DNA2 DNAJA1 DNAJA2 DNAJB11 DNAJB6 DNAJC11 DNAJC2 DNM2 DONSON DPCD DPM1 DRG1 DRG2 DTYMK DUT DYNLT1 EARS2 EDC4 EEF1A1 EEF1G EEF2 EEFSEC EFHD2 EIF2B5 EIF2D EIF2S1 EIF2S2 EIF2S3 EIF3B EIF3D EIF3E EIF3F EIF3G EIF3I EIF3L EIF4A1 EIF4A2 EIF4A3 EIF4G1 EIF4H EIF5A ELAVL1 ELMO2 ELOB ELOVL5 ELP6 EMC4 EMD EML4 ENO1 ERCC2 ERGIC2 ERLIN1 ESYT1 ESYT2 ETF1 EXOC4 EXOSC10 FADS1 FAF2 FAIM FAM120A FAM120B FAR1 FARP2 FARSA FASN FASTKD2 FASTKD4 FASTKD5 FBL FBXO10 FDPS FEM1B FEN1 FH FIGNL1 FIP1L1 FKBP8 FLAD1 FLNA FLOT2 FMN2 FN3KRP FOXRED1 FRG1 FSCN1 FUBP1 FUBP3 FXR1 FYTTD1 G3BP1 GALK1 GAPDH GARS1 GART GBA1 GCAT GCLM GEMIN5 GFER GFM1 GFM2 GFPT1 GLO1 GMDS GMPPB GMPS GNAS GNB1L GNE GNL3 GPN3 GPR180 GRWD1 GTF2H2 GTF3C1 GTF3C3 GTF3C4 GTF3C5 GTPBP4 GTPBP6 H1-4 HACD2 HACD3 HADHA HADHB HAX1 HBS1L HCFC1 HDAC2 HDHD5 HDLBP HERPUD1 HK1 HK2 HM13 HNRNPA0 HNRNPA1 HNRNPA2B1 HNRNPA3 HNRNPC HNRNPF HNRNPH1 HNRNPH2 HNRNPH3 HNRNPK HNRNPM HNRNPU HOOK3 HSD17B10 HSDL1 HSDL2 HSP90AA1 HSP90AB1 HSP90B1 HSPA14 HSPA1A HSPA5 HSPA8 HSPA9 HSPB1 HSPD1 HSPH1 HYOU1 IARS2 IDH2 IDH3B IDI1 IFIT5 IFT56 IGBP1 IGF2BP1 IGF2BP2 ILF2 ILKAP IMMT IMPDH2 INTS4 INTS7 IRS4 KCTD12 KEAP1 KHSRP KIF22 KIF2A KIFBP KPNA2 KPNB1 L3HYPDH L3MBTL3 LAGE3 LARP4 LARP4B LARS1 LARS2 LAS1L LBR LDHA LDHB LGMN LIG3 LLPH LMNA LMNB1 LOC102724594 LRRC40 MAD2L1 MAGED2 MAGT1 MAIP1 MAOA MAP2K2 MAP2K3 MAPK1 MAPRE2 MARK2 MARS1 MAT2A MATR3 MAVS MBOAT7 MCCC2 MCM2 MCM3 MCM4 MCM5 MCM6 MCM7 MCMBP MCU MED23 MFN1 MFN2 MFSD1 MICU1 MIEF1 MITD1 MLEC MLF1 MLF2 MLLT11 MRI1 MRPL22 MRPS2 MRPS21 MRPS27 MRPS30 MRPS34 MRTO4 MSH2 MSH3 MSH6 MSTO1 MT-CO2 MTCH1 MTFP1 MTHFD1 MTHFD1L MTMR1 MTO1 MTPAP MTR MTREX MTX1 MYEF2 MYH10 MYH14 MYH9 MYL6 MYO1B NAA10 NACA NAMPT NAT10 NCAPD3 NCAPG NCAPG2 NCAPH NCLN NDUFA10 NDUFA13 NDUFB4 NDUFS1 NEK9 NEMP1 NHLRC2 NKRF NMD3 NME7 NNT NOC2L NOL10 NOLC1 NOM1 NONO NOP56 NPEPPS NPM1 NSA2 NSDHL NSF NSUN2 NT5DC2 NUB1 NUBP2 NUDC NUDT1 NUDT11 NUDT16L1 NUDT5 NUP107 NUP160 NUP205 NUP85 NUP93 NXF1 OAT OCRL OPA1 OSBP OSGEP OXA1L OXSR1 PA2G4 PABPC1 PACSIN2 PACSIN3 PANK4 PAPOLG PARK7 PARL PARP1 PC PCBP1 PCBP2 PCID2 PCMT1 PCNA PCNP PDCD6IP PDHA1 PDHB PDK1 PDLIM5 PDXP PELO PES1 PFDN1 PFDN2 PFKL PFKM PGAM5 PGM2 PGM2L1 PGM3 PHB1 PHB2 PHF6 PHGDH PIGK PIP5K1A PITHD1 PKM PKN2 PLK1 PLOD1 PNO1 POLD1 POLDIP2 POLR1C POLR2B POLR2C POLR2H POLR3C POLRMT POP7 PPA1 PPIA PPIL1 PPM1F PPME1 PPP2R1A PPP2R2A PPP2R3B PRDX2 PRDX4 PRDX5 PRDX6 PRIM1 PRIM2 PRKAA1 PRKAA2 PRKAG1 PRKAR2A PRKCD PRORP PRPF19 PRPF31 PRPF39 PRPF4 PRPF6 PRPF8 PSMA1 PSMA3 PSMA4 PSMA5 PSMA6 PSMB1 PSMB4 PSMB5 PSMC2 PSMC3 PSMC4 PSMC6 PSMD12 PSMD14 PSMD2 PSMD3 PSMD4 PSMD6 PTGR3 PTPMT1 PTPN1 PTPN2 PUF60 PURA PURB PUS1 PUS3 PUS7 PYCR1 PYCR2 PYCR3 PYGB PYGL QTRT2 RAB11A RAB13 RAB14 RAB18 RAB1A RAB21 RAB2A RAB5A RAB5C RAB6A RAB9A RACK1 RAD21 RAD51 RAD9A RAE1 RAN RANBP1 RANBP3 RANGAP1 RARS1 RARS2 RB1 RBFOX2 RBM14 RBM15 RBM39 RBM7 RCC1 RCC1L RCC2 RDH10 RECQL RFC2 RFC5 RHEB RHOC RIOK2 RIOK3 RIPK1 RNASEH2A RNASEH2C RPA1 RPL10 RPL11 RPL12 RPL13 RPL13A RPL14 RPL15 RPL17 RPL18 RPL18A RPL21 RPL22 RPL23 RPL24 RPL26 RPL27 RPL27A RPL28 RPL29 RPL3 RPL30 RPL31 RPL34 RPL35 RPL35A RPL36A RPL36AL RPL37 RPL4 RPL5 RPL6 RPL7 RPL7A RPL8 RPL9 RPLP0 RPN1 RPN2 RPP30 RPS10 RPS11 RPS12 RPS13 RPS14 RPS15A RPS16 RPS18 RPS2 RPS20 RPS23 RPS24 RPS26 RPS27 RPS28 RPS3 RPS3A RPS4X RPS5 RPS6 RPS6KA3 RPS6KA5 RPS7 RPS8 RPS9 RRAS2 RTCB RTRAF RUFY1 RUVBL2 SAMM50 SAP18 SARS1 SBDS SCAMP3 SCD SCO2 SCYL1 SDHA SEC22B SEC23A SEC61A1 SEC63 SEH1L SENP3 SEPTIN2 SEPTIN6 SEPTIN9 SERPINH1 SESN2 SF1 SF3B1 SF3B3 SFPQ SFXN1 SFXN2 SHPK SKIC8 SLC16A1 SLC1A5 SLC20A1 SLC20A2 SLC25A10 SLC25A11 SLC25A12 SLC25A13 SLC25A15 SLC25A19 SLC25A20 SLC25A22 SLC25A29 SLC25A3 SLC25A5 SLC25A6 SLC27A4 SLC2A1 SLC30A9 SLC35B2 SLC3A2 SLC7A5 SMAP2 SMARCA5 SMC1A SMC2 SMC3 SMC4 SMG8 SNAP29 SND1 SNRNP200 SNRPB SNRPD3 SNRPF SNX17 SNX2 SNX27 SNX30 SNX4 SON SPC24 SPNS1 SPRTN SPTLC1 SRM SRP68 SRP9 SRPRB SSBP1 SSR3 SSR4 SSRP1 STAMBP STARD7 STAT1 STK4 STOM STRAP STRIP1 STT3A STT3B STX18 STXBP3 SUB1 SUCLA2 SURF4 SV2A SYK TAB1 TALDO1 TARDBP TARS1 TBC1D15 TBCB TBK1 TBL3 TCAF1 TCEAL9 TCP1 TFB1M TFB2M TFRC THEM6 THNSL1 THRAP3 THUMPD3 TIMM21 TIMM23 TIMM29 TIMM44 TIMM50 TIPRL TKT TLE3 TM9SF3 TMED10 TMEM177 TMEM209 TMEM33 TMEM38B TMEM70 TMPO TOE1 TOMM22 TOMM40 TP53 TP53RK TPM1 TPM3 TRABD TRAF6 TRAP1 TRIM25 TRIM28 TRMT1 TRMT10C TRMT1L TRMT6 TRNAU1AP TRNT1 TSEN34 TSFM TSLIG3A TSPYL1 TTC5 TTK TUBB TUBB2A TUBB4B TUBB6 TUBG1 TUBGCP2 TUFM TWF2 TXN TYMS UBAC2 UBAP2L UBE2E1 UBE2S UBE4B UBXN1 UCK2 UCKL1 UFL1 UGDH UPF1 UPF2 UPRT UQCRC1 UQCRC2 UQCRFS1 UQCRQ USP10 USP11 USP7 UTP6 VBP1 VDAC1 VDAC2 VDAC3 VIM VPS16 VPS26A VPS26B VPS26C VPS35L VPS45 VTA1 WARS1 WDR12 WDR3 WDR37 WDR6 WDR75 WRNIP1 XAB2 XPO1 XPO7 XPOT XRCC5 XRCC6 XRN2 YARS1 YIPF4 YIPF5 YME1L1 YTHDF1 YTHDF2 YWHAB YWHAE YWHAG YWHAQ YWHAZ YY1 ZC3H11A ZC3HAV1 ZC3HC1 ZMYM1 ZNF24 ZNF326 ZNF622
